Gene lists read by software from the paper's tables and supplementary files (Rummagene). Names were converted to human gene symbols, whatever the organism studied; row order is not kept.

Genes (356): AARS1 ABCA1 ABCA2 ABCA3 ABCC9 ABCD2 ABCD3 ABCF1 ABCG1 ABI1 ABI2 ABI3 ABL1 ABL2 ABLIM1 ABR ABRA ACADM ACADS ACADVL ACD ACE2 ACHE ACIN1 ACLY ACO1 ACO2 ACOX2 ACOX3 ACR ACSL4 ACTA1 ACTN2 ACTR1A ACVR1 ACVR1B ACVRL1 ADAM10 ADAM12 ADAM17 ADAM18 ADAM2 ADAM22 ADAMTS9 ADAT1 ADCY7 ADCY8 ADI1 ADIPOR1 ADK ADM ADORA1 ADORA2A ADORA2B ADORA3 ADRA2A ADRB2 ADRB3 ADRM1 ADSS2 AFAP1L2 AGGF1 AGPAT1 AGPAT2 AGRN AGXT AHSG AIF1 AIFM1 AIFM2 AIFM3 AIMP1 AIP AKAP5 AKR1A1 AKR1B10 AKR1C1 AKR1C3 AKR1C4 AKR1D1 AKT1 AKT1S1 AKTIP ALAS1 ALB ALDH18A1 ALDH1L1 ALDH3A2 ALDH4A1 ALDH5A1 ALDH8A1 ALDOA ALDOB ALG1 ALG2 ALK ALKBH1 ALOX12 ALOX12B ALOX15B ALPK3 ALS2 ALX1 AMBP AMFR AMIGO1 AMIGO2 AMOT AMT ANAPC10 ANAPC11 ANAPC4 ANG ANGPTL3 ANGPTL4 ANXA11 AP1M2 AP2S1 AP3B2 AP3M1 AP3S1 APAF1 APBA1 APBB1 APC APCS APEX1 APH1A APOA1 APOA2 APOA4 APOA5 APOBEC3F APOBEC3G APOE APP AQP1 AQP9 ARAP1 ARAP3 ARF6 ARFGEF1 ARHGEF10L ARHGEF2 ARID1A ARID4A ARID5A ARL6IP5 ARL8B ARNT2 ARSB ART3 ASAH2 ASF1A ASIC1 ASIC2 ASMTL ASNS ATF4 ATF6 ATF7IP ATG4B ATG7 ATM ATP1A1 ATP1A2 ATP2A1 ATP2A3 ATP2C1 ATP6AP2 ATP7A ATP7B ATR ATRIP ATRX ATXN1 AUH AURKC AVPR1A AVPR2 AXIN1 AZU1 B3GNT8 B4GALNT1 B4GALNT2 BACE2 BAIAP3 BAK1 BARD1 BAX BBOX1 BCAR1 BCL10 BCL2 BCL2L10 BCL3 BCO2 BET1 BIRC5 BLNK BMAL1 BMI1 BMP4 BMP7 BMPR1B BOLL BPTF BRCA1 BRCA2 BRCC3 BRF1 BRS3 BRSK1 BRSK2 BTK C2 C4BPB C5 CACNA1F CADM1 CALCA CALCOCO1 CALR CAMK2A CAMKK2 CAMP CAPG CARD8 CARD9 CARTPT CBLC CCDC88A CCNO CCP110 CCR2 CCS CD1D CD24 CD276 CD34 CD3D CD74 CD79A CD81 CD9 CDC25C CDC40 CDC42EP2 CDC45 CDC6 CDCA5 CDH1 CDK11A CDK11B CDK6 CDK7 CDK9 CDKN1B CDKN2B CDO1 CEBPG CELSR1 CEP290 CERS5 CFTR CHAF1A CHEK1 CHIA CHIT1 CHRNA7 CHST11 CHST12 CIB1 CLCN4 CLDN10 CLEC7A CLN3 CLRN1 CMPK1 CNN1 CNTN4 COG2 COG3 COL4A3 COL4A4 COPA COQ2 CORT CPSF3 CREBBP CRNKL1 CRNN CRTAM CRYAA CSDE1 CSGALNACT1 CSNK2A2 CSTA CX3CL1 CYB5R4 CYCS DAXX DAZ1 DBNL DDB2 DDX19B DEFB103A DGCR8 DKC1 DOP1A DPM1 DUSP10 DUSP2 DYNC1I1 DYRK2 ECEL1 EHF EIF2B2 ELANE EP300 EPGN EPM2A ERBB2 ERCC3 ERCC4 EREG F2 FAF1 FAM3B FAM3D FOLR1 FOLR2 FOXP3 FYB1 GCK GH1 GJA1 GLI2 GLMN GRIA3 GRK1 HCLS1 HMGA1 IRAG2 KIF23 KL MDFI ME3 MIPEP MYH6 PRLR RTP4 SCN10A SDHAF3 SF1 SLC1A4
Column: pone.0123047.s004.xlsx-Table_S3_C5_BP_trt_5_-_trt_0-Unnamed_11
Caption: Romer Biological Process gene set analysis comparing 5 mg/kg morphine (trt5) to control (trt0).(XLSX)  Click here for additional data file

Genes (424): ABCA1 ABCA2 ABCA3 ABCB1 ABCD3 ABCE1 ABCF1 ABCG1 ABI2 ABI3 ABL1 ABR ABRA ABT1 ACADM ACADS ACADVL ACHE ACIN1 ACO1 ACO2 ACOT1 ACOT11 ACOX3 ACR ACTA1 ACTL6A ACTN1 ACTN2 ACTN3 ACVR1 ACVR1B ACVR2A ACVRL1 ADAM12 ADAM18 ADAM2 ADAM22 ADAM23 ADAM28 ADAMTS1 ADAMTS13 ADAMTS4 ADCY7 ADCY8 ADCYAP1 ADGRB1 ADGRV1 ADH1B ADIPOR1 ADIPOR2 ADK ADM ADORA1 ADORA2A ADORA2B ADORA3 ADRA1A ADRA2A ADRA2C ADRB2 ADRB3 ADSS2 AFAP1L2 AGA AGGF1 AGPAT2 AGRN AGT AHSG AIFM3 AIMP1 AIP AK5 AKAP3 AKAP7 AKAP9 AKR1C1 AKR1C3 AKR1D1 AKT1S1 ALAS2 ALDH5A1 ALDH6A1 ALDOA ALDOB ALG12 ALG6 ALKBH1 ALOX12 ALOX15B ALS2 ALX1 AMBP AMFR AMIGO1 AMIGO3 AMOT ANAPC11 ANAPC2 ANAPC5 ANG ANGPTL3 ANGPTL4 ANKRD27 ANP32A AP1G1 AP1M2 AP1S1 AP2S1 APAF1 APBB1 APBB2 APC APCS APEX1 APH1A APLN APOA1 APOA2 APOA5 APOBEC3F APOBEC3G APOC2 APOC3 APOE APP APTX AQP2 AQP9 ARAP1 ARAP3 ARF6 ARFGEF1 ARFGEF2 ARFIP2 ARG1 ARHGAP27 ARHGDIA ARHGEF10L ARHGEF11 ARHGEF2 ARID5A ARID5B ARNT2 ARPP19 ARSB ASF1A ASIC2 ASIC3 ASMTL ASPRV1 ATF6 ATG3 ATG4C ATG7 ATOX1 ATP1A2 ATP1A3 ATP1A4 ATP2C1 ATP6AP2 ATP7B ATR ATRIP ATRX ATXN7 AVPR1A AVPR1B AZU1 B4GALNT1 BAIAP2 BARD1 BAX BBC3 BBOX1 BCAR1 BCAT1 BCCIP BCL10 BCL2 BCL2L1 BCL3 BCL6 BECN1 BID BIRC5 BLM BLVRA BMAL1 BMI1 BMP10 BMP15 BMP2 BMP4 BMP6 BMPR1A BMPR1B BNIP3 BRCA1 BRCA2 BRF1 BRSK1 BST1 BUB1 C2 C4BPB C5AR1 C9 CACNA1H CACNB2 CADM1 CALCA CAMK2A CAMP CAP1 CAPG CARD10 CARD11 CARD14 CARD8 CARD9 CARM1 CARTPT CASQ2 CBL CCDC88A CCL2 CCL3 CCNA1 CCND1 CCP110 CD1D CD2 CD209 CD24 CD27 CD276 CD28 CD36 CD4 CD40LG CD47 CD74 CD79A CDC23 CDC42 CDC42EP1 CDC42EP2 CDC42EP5 CDC45 CDC6 CDCA5 CDH1 CDH13 CDK11B CDK12 CDK5 CDK5RAP1 CDK9 CDKN2A CDKN2D CDO1 CDT1 CEBPG CELF1 CELSR1 CENPE CEP250 CEP290 CERK CFP CHAF1A CHAF1B CHIA CHIT1 CHM CHST1 CHST12 CHST13 CHST2 CIDEA CIRBP CKAP5 CKLF CLCF1 CLDN11 CLIC1 CLN3 CLN6 COG2 COG3 COL4A4 COLQ COMMD7 COPB1 COQ3 COX11 CPAP CRTAM CRYAA CRYAB CSDE1 CSGALNACT1 CSTF1 CTNNB1 CTNS CTPS1 CWC15 CXCR2 DAXX DAZL DDB1 DDX25 DEGS1 DERL1 DHRS3 DICER1 DMAP1 DMBT1 DMC1 DMD DMRT1 DMTN DNAJB4 DOP1B DPM2 DPYSL5 DRD2 DSP DTX1 DUSP16 DUSP22 DVL2 DZIP3 E2F2 EBI3 ECD EHMT1 EIF2A EIF2AK1 EIF2B1 EIF2B2 EIF2B4 ELF3 ELL EPM2A ERBB2 ERCC4 ERCC6 ERGIC1 ERN2 EXOSC2 EXTL2 EYA2 F2R FAF1 FAM3B FAM3D FARS2 FIS1 FOLR2 FOLR3 FOXE1 FOXO4 FOXP3 FUT8 GAA GALR1 GCK GEMIN2 GHRL GIT1 GJA4 GLI1 GLMN GNAS GRIA4 GRK1 GRM4 GTF3A GUCA1B HDAC4 HGS HIPK3 IFRD1 IL12A IL4 INHA INS IPO5 KAT2B KCNB2 KCNIP1 KIF13B KLK8 LARGE1 LIMS1 MDFI ME3 MED1 MT3 MXI1 MYH7 MYO1A NLGN1 NLRC4 NNT NR2E3 PARP1 PIF1 PRC1 RIDA RPL29 SCN11A SDHAF3 SF3A1 SLC16A1 SLC1A5 TAMM41 TAS1R1 TLE5 WHRN YBX3
Column: pone.0123047.s004.xlsx-Table_S3_C5_BP_trt_5_-_trt_0-Unnamed_12
Caption: Romer Biological Process gene set analysis comparing 5 mg/kg morphine (trt5) to control (trt0).(XLSX)  Click here for additional data file

Genes (482): ABCA4 ABCB1 ABCB4 ABCF1 ABCG1 ABI3 ABL1 ABRA ABT1 ACAD8 ACADS ACADSB ACADVL ACHE ACIN1 ACO1 ACO2 ACOT12 ACOT4 ACR ACTA1 ACVR1 ACVR1B ACVR2A ACVR2B ACVRL1 ADAM18 ADAM2 ADAM20 ADAM23 ADAM29 ADAMTS1 ADAMTS4 ADAMTS8 ADAMTS9 ADAP1 ADCY7 ADCYAP1 ADGRB1 ADH4 ADH7 ADIG ADIPOR1 ADIPOR2 ADK ADM ADORA1 ADORA2A ADORA2B ADORA3 ADRA1B ADRA1D ADRA2A ADRB2 ADRM1 AEBP1 AFAP1L2 AGFG1 AGGF1 AGRN AGRP AGTR1 AGTR2 AGXT AHR AIFM2 AIM2 AIMP1 AK5 AKAP3 AKAP8 AKR1C1 AKR1C2 AKR1D1 AKT1 AKT1S1 AKTIP ALAS2 ALB ALDH18A1 ALDH1L1 ALDH3A2 ALDH5A1 ALDH8A1 ALDH9A1 ALDOB ALG2 ALG8 ALOX12 ALS2 AMBP AMFR AMIGO2 AMOT AMPD3 ANAPC10 ANAPC2 ANAPC4 ANG ANGPTL4 ANKH ANLN ANXA1 AP1M2 AP3D1 AP3M1 APAF1 APBB1 APBB2 APC APH1A APH1B APOA1 APOA2 APOA4 APOA5 APOBEC3G APOC2 APOC3 APOE APTX AQP3 AQP9 ARAP1 ARAP3 ARF6 ARFGEF2 ARHGAP27 ARHGAP35 ARHGDIA ARHGDIB ARHGEF10L ARHGEF2 ARID1A ARID5B ARL6IP5 ASH1L ASIC3 ASL ASMTL ASNS ATF4 ATF7IP ATG4A ATG4D ATG7 ATOX1 ATP1A1 ATP1A3 ATP1A4 ATP2A2 ATP5IF1 ATP6AP1 ATP6AP2 ATRIP ATXN1 AVPR1B AZU1 B3GNT5 B4GALT7 BACE2 BAIAP2 BANF1 BAX BBC3 BBOX1 BCAR1 BCAS2 BCAT1 BCL10 BCL2 BCL2L1 BCL3 BCL6 BCS1L BDH2 BET1L BID BIRC2 BIRC5 BLVRA BMI1 BMP10 BMP2 BMP4 BMP6 BMPR1B BNIP1 BNIP3 BOC BPHL BPTF BRCA1 BRCA2 BRCC3 BRSK1 BST2 BTK BUB1B BUD31 BYSL C2 C4BPB C5AR1 CACNA1D CACNA1F CACNA1H CADM1 CADM3 CADPS CALCA CALCOCO2 CALCR CALR CAMK2A CAP2 CAPG CARD11 CARD8 CARTPT CASP3 CASR CBL CBLB CBLC CCDC88A CCKAR CCL2 CCL3 CCM2 CCNA2 CCND1 CCND2 CCS CD1D CD2 CD209 CD24 CD27 CD276 CD28 CD36 CD3E CD40LG CD74 CD79A CD81 CDC23 CDC42 CDC42EP1 CDC42EP2 CDC42EP5 CDC45 CDC6 CDC7 CDCA5 CDH1 CDH13 CDK10 CDK2AP1 CDK5R1 CDK6 CDK7 CDKL5 CDKN1A CDKN1C CDKN2A CDKN2B CDT1 CEBPB CELF1 CELF2 CEP250 CEP57 CERK CERS1 CETN1 CFHR1 CHAF1B CHEK1 CHIT1 CHMP1A CHRNA1 CHRNA7 CHST11 CHST13 CHST2 CHST3 CHST4 CITED2 CKAP5 CLASP1 CLDN12 CLIC3 CLN5 CLN6 CLOCK CNBP COASY COG3 COG7 COLQ COMMD7 COPB2 COQ7 COX10 COX15 CPSF1 CREBZF CRH CRNKL1 CRNN CRTAM CRYAB CSGALNACT2 CSTF2 CTCF CTNS CX3CL1 CYP27B1 CYP2J2 DARS1 DBR1 DCK DDB2 DDIT3 DDX19B DDX39A DDX54 DEFB103A DERL2 DHPS DMAP1 DMBX1 DMRT1 DMRT2 DNMT1 DNPEP DOCK2 DPH3 DPM1 DPM3 DSCAML1 DTNA DUSP2 DUSP6 DYRK2 E2F2 E2F3 ECD EDA EDA2R EGFR EGLN1 EGR2 EHF EIF1 EIF2AK1 EIF2AK3 EIF2B1 EIF2B2 EIF2B4 EIF2B5 EIF5A ELANE ELL2 ERCC8 EREG ERGIC2 ETNK1 EXOC5 EXOSC2 EXOSC3 EZR F2 FADS1 FAF1 FAM3D FEN1 FEZ1 FGD1 FGF10 FLNA FOLR3 FOXL2 FOXP3 FTH1 GAA GALR3 GAPDHS GCK GCLC GCM2 GDF11 GHRH GHRL GIT2 GJA5 GLA GLI1 GLI2 GLMN GMDS GPAT4 GRID2 GRK1 GRM4 GRM6 GSPT1 GTF3C4 H1-7 HCLS1 HDAC10 HDAC4 HDAC5 HGF HMGB1 HPX HRH3 HS3ST5 IDI1 IKBIP IL12A IL12B IL17F IL20 INHA INHBA IQCB1 IRAK3 ITLN1 JAG2 KCNIP2 KIF1A KNG1 KPNA1 KRT3 KYAT1 LATS1 LIG3 LOXL2 LRRC4C LYST MAML1 MAP3K10 MAZ MCM3 MED12 METAP1 METTL1 MXI1 MYBPC3 MYH9 NAP1L1 NDUFS1 NFKBIE NLGN1 NLRC4 NLRP3 NNT NOS2 NR2E3 OMP OPN1SW OXA1L P3H4 PARP2 PDPN PEX1 PPARGC1A RAN SCAF11 SCGB1A1 SCN1B SDHAF3 SF3A2 SGMS1 SLC16A2 SLC38A3 TAS1R2 TIMM17A TLE5
Column: pone.0123047.s004.xlsx-Table_S3_C5_BP_trt_5_-_trt_0-Unnamed_13
Caption: Romer Biological Process gene set analysis comparing 5 mg/kg morphine (trt5) to control (trt0).(XLSX)  Click here for additional data file

Genes (524): ABCA8 ABCB4 ABCC1 ABL1 ABL2 ABT1 ACADM ACADSB ACADVL ACD ACE ACIN1 ACLY ACO2 ACOT2 ACOT4 ACTA1 ACTN4 ACVR1 ACVR1B ACVR1C ACVR2B ACVRL1 ADAM15 ADAM2 ADAM20 ADAM21 ADAMTS5 ADAMTS8 ADAMTSL4 ADAP1 ADCY7 ADCYAP1 ADGRB1 ADH5 ADIPOQ ADIPOR2 ADM ADORA1 ADORA2A ADORA2B ADORA3 ADRA1A ADRA2A ADRB2 ADRB3 ADRM1 AFAP1L2 AFF2 AFF4 AGA AGFG1 AGGF1 AGPS AGRN AGT AGTR2 AGXT AHR AHSG AIFM1 AIFM3 AIMP1 AIP AIPL1 AKAP8 AKR1B10 AKR1D1 AKT1 AKTIP ALAS2 ALB ALDH18A1 ALDH3A1 ALDH4A1 ALDH5A1 ALDH6A1 ALDH9A1 ALG5 ALK ALOX12 ALOX12B ALOX15B ALS2 AMFR AMIGO1 AMIGO3 AMOT AMPD3 AMPH ANAPC10 ANAPC2 ANAPC4 ANAPC5 ANG ANGPTL3 ANLN ANXA4 AP3B1 AP3B2 AP3D1 APBB2 APC APEX1 APOA1 APOA2 APOA4 APOC2 APOE APOM AQP4 AQP9 ARAP1 ARAP3 ARF6 ARFIP1 ARHGAP27 ARHGDIB ARHGDIG ARHGEF10L ARHGEF11 ARHGEF2 ARID1A ARL2 ARPP19 ARTN ASF1A ASPA ASRGL1 ATF5 ATF6 ATF7IP ATG4A ATG4C ATP1A1 ATP1A2 ATP1A4 ATP2A1 ATP2B2 ATP2C1 ATP5IF1 ATP6AP2 ATP6V0A4 ATP6V0B ATP6V1B1 AURKA AURKAIP1 AXIN1 AZU1 B3GALT6 BAAT BACE2 BAD BAIAP2 BAIAP3 BANF1 BARD1 BAX BBC3 BCAR1 BCAT1 BCL10 BCL2 BCL2L1 BCL2L10 BCL3 BCL6 BICD1 BID BIRC2 BIRC5 BLNK BLVRA BMAL1 BMP4 BNIP3 BNIP3L BOLL BPTF BRCA1 BRSK1 BST2 BTG1 BTG4 BUB1 C2 C5 C5AR1 CACNA1H CACNA2D1 CACNB2 CADM1 CADM3 CALCA CAMK2A CAMKK2 CAPG CARD11 CARD14 CARD8 CARD9 CARM1 CARTPT CASP3 CASP8AP2 CASQ2 CBL CBLB CCDC88A CCDC88C CCKBR CCL1 CCL3 CCL4 CCL5 CCNA2 CCND1 CCND2 CCND3 CCNH CD14 CD1D CD24 CD27 CD276 CD28 CD2AP CD36 CD3D CD3E CD40LG CD47 CD59 CD74 CD79A CD81 CD84 CDA CDC42 CDC42EP2 CDC42EP4 CDC42EP5 CDC45 CDC6 CDCA5 CDH1 CDH13 CDK2 CDK2AP1 CDK5 CDK5R1 CDK6 CDK9 CDKN1A CDKN2A CDKN2B CDKN2C CDKN2D CDO1 CEBPG CECR2 CENPE CERS1 CERS5 CES1 CETN1 CETN3 CETP CFHR1 CHEK1 CHM CHMP1A CHPT1 CHRM2 CHRNA7 CHST1 CHST12 CHST14 CHST3 CHST4 CHST5 CHST7 CIDEA CLASP1 CLASP2 CLDN14 CLEC4M CLIC4 CLIC5 CLN3 CLN6 CLOCK CNTN4 CNTROB COG7 COL4A4 COPE COQ2 COX10 COX15 COX17 COX18 COX5B CPAP CPSF1 CPSF3 CPT1A CRAT CRHBP CRKL CRTAM CRY1 CRYAA CSF1 CSGALNACT1 CSTF3 CUX1 CWC15 CX3CL1 CXCL12 CXCL8 CXCR2 CYP11A1 CYP4F2 DAZ1 DCTD DDX11 DDX19B DDX20 DDX25 DEFB118 DERL1 DERL3 DFFB DGCR8 DHRS3 DIO1 DMC1 DMRT2 DNMT1 DNMT3A DOP1A DPM1 DPM2 DRD5 DUSP22 DUSP8 DVL2 DYRK1A DYRK2 E2F3 EBI3 EDA2R EEF1E1 EGFR EGLN2 EID2 EIF1AX EIF1B EIF2AK1 EIF2AK3 EIF2B2 EIF2B3 EIF2B5 EIF4A3 EIF5A ELANE ELF3 ELL3 ENPP1 ENPP7 ERCC1 EREG ERGIC3 ESR2 EVPL EXOSC3 EXOSC7 F2 F2R FADS1 FADS2 FAF1 FAM3D FARS2 FEZ2 FGD1 FGD2 FH FLNA FOXC2 FOXP3 FSCN1 FTO FURIN FYN GAA GALNT1 GAMT GBGT1 GC GCH1 GCK GCLC GCLM GDNF GFRA3 GHRH GHRL GHSR GJC1 GLI2 GLRA1 GNG4 GPAA1 GRIK1 GRIK2 GRM6 GRM8 GSK3B GSN GTF2E1 GTPBP4 HCK HCLS1 HDAC11 HDAC5 HDAC7 HELLS HIPK2 HK1 HNRNPAB HNRNPD HSP90AA1 HSPA2 HUWE1 ICMT IL10 IL12A IL17F IL18 IL2 IL20 IL22RA2 IL27 IL4 INHBA INS IVNS1ABP KAT5 KATNB1 KCNA1 KCNMB2 KCNMB4 KIF1B KLF4 KPNA2 KRT18 KRT4 LAMA1 LARGE1 LAX1 LHB LIG3 LIG4 LMX1B M6PR MAML2 MAN1B1 MAP3K10 MAP3K11 MAPRE1 MAPT MAZ MCHR1 MDFI MED13 METAP1D MRE11 MTERF1 MVK MYBPH MYH11 MYL6 NAP1L2 NBN NCSTN NDUFS4 NF1 NFKBIE NFKBIL1 NLRP12 NOD1 NOX4 NPFFR2 NPHP3 NPPB NRCAM NSUN2 OPN1SW OPN4 OR1D2 PARP3 PDHB PDPN PEA15 PEX10 PMM2 PRAF2 PTEN RCC1 SCN2A SDHAF3 SET SF1 SF3A3 SFRP4 SGMS2 SHROOM2 SLC16A3 SLC43A1 TAS1R3 TIMM17B YBX3
Column: pone.0123047.s004.xlsx-Table_S3_C5_BP_trt_5_-_trt_0-Unnamed_14
Caption: Romer Biological Process gene set analysis comparing 5 mg/kg morphine (trt5) to control (trt0).(XLSX)  Click here for additional data file

Genes (546): ABCB1 ABCC1 ABCC6 ABL2 ACADS ACADVL ACIN1 ACO2 ACOT1 ACOT4 ACR ACTA1 ACTN4 ACVR1 ACVR1B ACVR1C ACVR2A ACVR2B ACVRL1 ADAM20 ADAM21 ADAMTS9 ADAMTSL4 ADAR ADCY7 ADCYAP1 ADGRB1 ADH6 ADIG ADK ADORA1 ADORA2A ADORA2B ADORA3 ADRA1A ADRA1B ADRA1D ADRA2C ADRB1 ADRB2 ADRB3 ADSS2 AFAP1L2 AFF4 AGER AGFG1 AGRN AGXT AHR AIF1 AIMP1 AIP AIPL1 AKAP10 AKR1A1 AKR1C1 AKR1D1 AKT1 ALB ALDH3A2 ALDH4A1 ALDH5A1 ALDH6A1 ALDH7A1 ALG1 ALG6 ALKBH1 ALOX12 ALS2 ALX1 AMBP AMIGO2 AMOT AMPH AMTN AMY1B ANAPC10 ANAPC11 ANAPC2 ANAPC4 ANAPC5 ANG ANGPTL3 ANGPTL4 ANKH ANLN ANXA5 ANXA9 AP1G1 AP3B2 AP3D1 AP3S1 APBA1 APBB1 APOA1 APOA4 APOA5 APOC3 APOE APTX AQP5 ARAP1 ARAP3 ARF6 ARFGAP3 ARHGAP27 ARHGDIG ARHGEF10L ARHGEF11 ARID1A ARID4A ARIH1 AS3MT ASAH1 ASF1A ASGR1 ASMT ASMTL ASRGL1 ATF4 ATF6 ATG4B ATG4D ATG7 ATM ATP1A2 ATP1A3 ATP2A1 ATP2A3 ATP2B2 ATP5IF1 ATP6V0C ATP6V1B1 ATP8B1 AZU1 B3GAT2 B4GALNT2 BAIAP2 BAK1 BAX BBC3 BCL10 BCL2 BCL3 BCL6 BCOR BET1 BID BMI1 BMP2 BMPR1A BMPR1B BNC1 BNIP3 BOC BRAP BRCA1 BRCA2 BRS3 BST2 BTG3 BUB1 BUB1B BUD31 C2 C5AR1 CACNA1F CACNB2 CACNB3 CADM1 CALCA CAND1 CAPG CARD11 CARD14 CARD8 CARM1 CARTPT CASP3 CASP8AP2 CBY1 CCDC88C CCKBR CCL11 CCL2 CCL4 CCL5 CCND1 CCND2 CCND3 CCR2 CD164 CD1D CD24 CD276 CD28 CD37 CD38 CD3G CD4 CD40LG CD59 CD80 CD9 CDA CDC123 CDC40 CDC42 CDC42EP1 CDC42EP4 CDC42EP5 CDC6 CDH1 CDH13 CDH5 CDK12 CDK2 CDK4 CDK5 CDK5R1 CDK6 CDK7 CDKN1A CDKN2A CDKN2B CDKN2D CDO1 CDT1 CEBPG CECR2 CENPE CENPF CEP290 CEP57 CERS1 CERS5 CETN3 CETP CFHR1 CFP CHAF1A CHEK1 CHEK2 CHMP1A CHRM1 CHRNA1 CHRNA4 CHRNA7 CHST13 CHST3 CHST5 CHST6 CHST7 CHST8 CIDEA CLASP2 CLCN3 CLDN15 CLEC4M CLEC7A CLN3 CLOCK CNTN4 CNTROB COL16A1 COLQ COPB1 COPG2 COQ3 COX10 COX15 CPOX CPSF3 CPSF6 CPT1B CREBBP CRKL CRTAM CRY1 CRYAB CSF2RB CSGALNACT2 CTBP1 CTNS CX3CL1 CXCL12 CXCL8 CYCS CYGB CYP11B2 CYP2J2 CYP39A1 CYP4F3 DAXX DAZL DBN1 DBR1 DCT DCTN3 DDAH1 DDX11 DDX25 DDX39A DEFB127 DERL2 DGAT1 DGKE DHRS9 DICER1 DIO2 DLG4 DMC1 DNAJB4 DNM1L DNMT1 DNMT3A DNMT3B DOCK2 DOP1B DPM1 DPM2 DPM3 DPYS DTX1 DUOX1 DUSP16 DUSP3 DUSP9 EBI3 EDA EDF1 EEF1A1 EGF EGR3 EIF1B EIF2AK1 EIF2AK3 EIF2B2 EIF2B3 EIF2B4 EIF4A3 ELANE ENG ENSA ENTPD1 ENTPD4 ERC1 ERCC1 ERCC2 ERCC6 EREG ERP44 ESPL1 ETNK1 EXOSC7 F2R FADS1 FAF1 FAM3D FARP2 FBL FGD2 FGD4 FGFR3 FLNA FOXL2 FOXO4 FOXP3 FSCN2 FTO FXYD1 FYN GAA GAD1 GALNT2 GAPDHS GATM GCHFR GCLM GFPT1 GHRH GHRL GJD3 GLA GLI2 GLMN GLRA2 GML GMNN GNG7 GOSR2 GPX3 GRIK2 GRM4 GRSF1 GSK3B GSN GSTM3 GTF2E1 GTF2E2 GTPBP4 GYG2 HDAC4 HDAC6 HDAC7 HDAC8 HDAC9 HELLS HFE HMGB2 HPGD HPS4 HSPA1B ICOSLG IFI16 IFNK IFNL1 IFNLR1 IFRD1 IGF1 IKBKG IKZF1 IL11 IL12A IL12B IL20 IL22RA2 IL27 IL4 IL6 IMPA1 INHA IRF4 JAG2 KARS1 KATNB1 KCNA10 KCND2 KCNMB3 KHDRBS1 KIF3B KLF4 KLHL41 KLK8 KPNA3 KRT1 LAMB1 LAT LATS1 LCK LDB1 LHCGR LIG4 LST1 MAML3 MAN2B1 MAP3K11 MAP3K2 MAPK8IP1 MAPT MAST2 MDFI MDFIC MDK MED14 METAP2 MFN2 MON2 MPDU1 MRE11 MSH4 MTERF1 MTRF1 MXI1 MYEF2 MYL2 MYL6B NAGPA NAP1L1 NAP1L3 NCAPH NCSTN NEU3 NF1 NFKBIL1 NHEJ1 NLGN1 NLRC4 NLRP2 NME5 NMU NNT NOD1 NOD2 NOX4 NOX5 NPC2 NPR1 NPY1R NR2E3 NUDT4 NUP214 OPN4 OR1D5 ORC1 PAM PCDH15 PCDHB10 PDC PDIA2 PDPN PEX12 PEX14 PFKFB1 PLG POLR2K POP4 PPARGC1A PPBP PPT1 PSEN1 ROBO1 RTP3 S100A4 SCMH1 SCN2B SDHA SDHAF3 SERINC1 SF3A1 SFSWAP SHROOM2 SIRT1 SLC16A4 SLC35A3 SLC6A7 SMC1A SNAP23 SOD1 SORBS1 SPINK5 ST6GALNAC6 STUB1 TAS2R14 TERF2 TIMM23
Column: pone.0123047.s004.xlsx-Table_S3_C5_BP_trt_5_-_trt_0-Unnamed_15
Caption: Romer Biological Process gene set analysis comparing 5 mg/kg morphine (trt5) to control (trt0).(XLSX)  Click here for additional data file

Genes (562): ABCB11 ABCC6 ABCG2 ACADSB ACLY ACOT1 ACOT12 ACOT9 ACTA1 ACTC1 ACVR1 ACVR1B ACVR2A ACVR2B ACVRL1 ADAM10 ADAM21 ADAM28 ADAM9 ADAMTS13 ADAMTSL4 ADAT1 ADCYAP1 ADGRB1 ADH7 ADK ADM ADORA1 ADORA2A ADORA2B ADORA3 ADRA1A ADRA1B ADRA1D ADRA2A ADRB2 ADRB3 ADSS2 AFAP1L2 AFF2 AGER AGTR1 AGXT AHR AHSG AIMP1 AK5 AKAP10 AKAP5 AKAP8 AKR1C1 AKR1C2 AKT1 ALAS2 ALDH5A1 ALDH6A1 ALDH9A1 ALDOA ALG1 ALG12 ALG8 ALX1 AMFR AMIGO1 AMIGO2 AMT AMY2B ANAPC11 ANAPC2 ANAPC4 ANAPC5 ANG ANGPTL3 ANGPTL4 ANK3 ANKH ANOS1 ANXA1 AOC2 AP1M2 AP3M1 APAF1 APBA1 APBB1 APBB2 APEX1 API5 APOA1 APOA2 APOA4 APOBEC3F APOC3 APOE AQP6 ARAP3 ARF6 ARFIP1 ARHGAP27 ARHGEF2 ARID1A ARID5A ARNT2 ASAH2 ASF1A ATF6 ATF7IP ATG4C ATM ATP1A3 ATP1A4 ATP2A3 ATP2C1 ATP5IF1 ATP6AP2 ATP6V0E1 ATR ATXN1 AZU1 B3GNT8 BAG2 BAIAP2 BANF1 BARD1 BAX BBC3 BCAR1 BCKDHA BCL10 BCL2 BCL2L10 BCL6 BCO2 BDH2 BIRC5 BLVRA BMP10 BMP2 BMP4 BMP6 BMPR2 BNC1 BNIP3 BNIP3L BOC BOLL BRS3 BRSK1 BTD BTRC BUB1B BUD31 C5AR1 CACNA1H CACNB4 CADM1 CADPS CALCA CALCR CANT1 CAPG CARD8 CARTPT CASP8AP2 CASP9 CBL CBY1 CCDC88A CCDC88C CCL11 CCL13 CCL3 CCL8 CCNA2 CCND1 CCND2 CCND3 CCR3 CCR6 CD209 CD24 CD27 CD28 CD3D CD59 CD79A CD80 CD81 CDC123 CDC42 CDC42BPA CDC42EP1 CDC42EP2 CDC42EP5 CDH13 CDK11A CDK2 CDK2AP1 CDK5 CDK5R1 CDK6 CDKL5 CDKN1A CDKN1B CDKN1C CDKN2A CDKN2AIP CDKN2D CDT1 CEBPG CECR2 CEL CELSR1 CENPF CEP290 CEP57 CERS5 CETP CFLAR CHAF1A CHAF1B CHFR CHIT1 CHMP1A CHPT1 CHRNA1 CHRNA7 CHST14 CHST6 CHST7 CHST9 CIDEA CITED2 CKAP5 CLASP1 CLCN3 CLDN16 CLN3 CLN5 CLN6 CLOCK CMPK1 CNTN4 COL4A2 COL4A4 COLEC12 COMMD7 COPB2 COPS3 COPZ1 COQ7 COX11 COX15 CPOX CPSF6 CRH CRISP1 CRNKL1 CRTAM CSGALNACT1 CTBP2 CYCS CYFIP1 CYP19A1 CYP4F8 CYP7B1 CYSLTR1 DAXX DBNL DDAH2 DDX11 DDX20 DDX39A DERL1 DERL3 DES DGAT2 DGKK DHCR24 DHPS DHX38 DIAPH2 DIRAS3 DLG1 DMBT1 DMC1 DNM1L DNMT3B DOLPP1 DPH3 DPM1 DPM2 DPM3 DR1 DRC4 DSTN DUOX2 DUSP2 DUSP4 DYNLL1 DYRK2 EBI3 ECH1 EDA2R EDN2 EDNRA EEA1 EEF2K EGFR EGR3 EHMT1 EIF2AK3 EIF2AK4 EIF2B1 EIF2B4 EIF2B5 EIF4A3 EIF5A ELANE ENPP7 ENTPD1 ERCC3 ERCC4 EREG ERN1 ETNK1 ETS1 F10 F2 FADS1 FAF1 FAH FBL FECH FGD1 FGD4 FGD5 FIGNL1 FNTA FOS FOXN3 FOXP3 FXYD3 FYN GAB1 GAD2 GALNT6 GALR2 GAPDHS GATA2 GATA3 GBA2 GCGR GCK GCLC GDNF GEMIN4 GFPT2 GFUS GHRL GHSR GLI2 GLI3 GLMN GLRB GLYAT GPS1 GPX3 GRIK3 GRK1 GSN GTF2E2 GTF2F1 GTF2F2 GTPBP4 GYS2 HCLS1 HDAC5 HDAC9 HEBP1 HELLS HIPK2 HMGA1 HOOK3 HPS1 HUWE1 ICOSLG ID1 IFI16 IFNG IFNL1 IGFBP3 IKBKB IKZF3 IL10 IL11 IL12A IL12B IL17F IL18 IL20 IL21 IL22RA2 IL31RA IL4 IL7 INHA INHBA INS IP6K1 IRAG2 ISG20 ITGA6 ITGB1 ITGB2 IVL KATNB1 KCNA2 KCNMB2 KCNMB4 KHDRBS1 KIF25 KIF4A KLK8 KPNA4 KRT1 KRT2 KRT3 LAMC1 LARGE1 LAT2 LATS1 LBP LEP LIMA1 LMAN1 LMO4 LTA4H LYST MAFB MALT1 MAP3K2 MAP3K5 MAPK8IP2 MAPRE1 MARS2 MAT2B MDFI MDM4 ME1 ME3 MEA1 MED1 MED16 MFN2 MIA3 MIPEP MPG MRE11 MSH4 MSH5 MTIF3 MTRF1 MYBPC3 MYL5 MYO16 MYO1E NAA10 NAP1L2 NAP1L4 NCBP1 NCBP2 NCK1 NCSTN NDE1 NECAB3 NEUROG3 NF1 NF2 NLRP3 NME5 NMUR1 NOD1 NOTCH2 NPC1 NPC2 NPM1 NPTN NPY2R NRG1 NT5C NUAK2 NUP42 NUSAP1 OAZ1 OGA OPN1SW OPTN OR52A1 ORC2 OXA1L OXER1 PARD6A PARD6B PBX3 PCDHB11 PCSK5 PDC PDE6B PDIA2 PDIA3 PDPN PDSS1 PEX13 PF4 PFKL PGLYRP1 PI4K2A PICK1 PML POLR2L PPIA PREX1 PRG3 PRKCG PRSS3 PSAP PSEN2 PTPRC RAB3A RDH12 RHOB ROBO2 RORB RTP4 SCN4A SDHB SF3A2 SIRT1 SIRT3 SLC11A2 SLC16A10 SLC16A5 SLC19A1 SLC22A2 SLC2A1 SLC7A10 SLU7 SMC3 SNAP23 SNAP29 SOD1 SPAG6 SPRR2A ST6GAL1 ST8SIA1 TAOK2 TAS2R16 TERF2IP TGFB1 TIMM44 TRAF6 UPK1A
Column: pone.0123047.s004.xlsx-Table_S3_C5_BP_trt_5_-_trt_0-Unnamed_16
Caption: Romer Biological Process gene set analysis comparing 5 mg/kg morphine (trt5) to control (trt0).(XLSX)  Click here for additional data file

Genes (561): ABCB4 ABCG1 ACADVL ACOT12 ACOT2 ACTL6A ACVR1B ACVR1C ACVR2A ACVRL1 ADAM28 ADAM29 ADAMTS1 ADAMTSL4 ADCY7 ADGRB1 ADM ADORA1 ADORA2A ADORA2B ADORA3 ADRA1B ADRA1D ADRA2A ADRB3 ADRM1 AFAP1L2 AGGF1 AGRN AHSG AIF1 AIFM1 AIFM3 AK5 AKAP3 AKAP9 AKR1A1 AKR1C3 AKR1C4 AKT1 ALAD ALDH1L1 ALDH5A1 ALDH6A1 ALDOB ALG1 ALG2 ALK ALOX15B ALX1 AMFR AMOT AMT ANAPC10 ANAPC4 ANAPC5 ANG ANGPTL3 ANGPTL4 ANKRD27 ANLN ANXA1 ANXA11 ANXA2 ANXA4 AOC3 AP3B1 AP3S2 APBB2 APC APEX1 APOA1 APOA2 APOA4 APOA5 APOBEC3G APOE APOL3 APTX AQP7 ARAP1 ARF6 ARFGAP3 ARFIP2 ARG1 ARHGDIA ARID4A ARID5B ARIH1 ARL4D ARNT2 ARR3 ATF7IP ATG4D ATG7 ATM ATP1A4 ATP2C1 ATP6AP1 ATP6V1C1 ATP7A ATRX ATXN1 ATXN3 AURKA AVPR1A B3GNT5 B4GALNT2 B4GALT1 BACE2 BAG4 BAIAP2 BAX BBC3 BCAR1 BCAR3 BCKDHB BCL10 BCL2L2 BCL3 BCL6 BLVRA BMAL1 BMP10 BMP7 BNIP3L BPTF BRS3 BRSK2 BTC BTG1 C2 C5 CACNB2 CALCA CALML5 CALR CAND1 CANT1 CAPG CAPRIN2 CARD8 CARD9 CARTPT CASP9 CBL CBLC CCDC88C CCL15 CCL4 CCL8 CCNA2 CCND2 CCND3 CCNE2 CCR5 CD1D CD24 CD276 CD28 CD3D CD3E CD81 CDA CDC20 CDC25C CDC42 CDC42BPB CDC42EP2 CDC42EP4 CDK11B CDK2AP1 CDK5R1 CDK6 CDKN1B CDKN1C CDKN2A CDKN2B CDKN2D CDT1 CEBPG CECR2 CEL CENPF CEP290 CFHR1 CHAF1B CHEK1 CHEK2 CHM CHMP1A CHPT1 CHRNA4 CHRNA7 CHRNB2 CHST2 CHST7 CHST8 CIDEA CIDEB CLASP1 CLCF1 CLDN17 CLN3 CLN5 CLN6 CNTN4 CNTROB COG3 COL4A3 COL4A4 COL5A2 COLEC12 COPA COPE CORO1C COX10 COX15 CPLX1 CPOX CPQ CPT1A CRADD CREBZF CRHBP CRNKL1 CRTC1 CSGALNACT1 CSGALNACT2 CSTF1 CTNS CUZD1 CX3CL1 CXCL8 CXCR6 CYCS CYP39A1 DBNL DCBLD2 DCT DDB2 DDX23 DEFB103A DFFA DHCR24 DICER1 DIO1 DMAP1 DMPK DMTN DNAJB6 DPM2 DPM3 DPYSL5 DRAP1 DUSP10 DUSP16 DUSP22 DUSP5 DVL1 E2F1 E2F2 EBI3 ECD ECHS1 EDA EDA2R EDF1 EDNRA EEA1 EGF EGFR EHMT1 EID2 EIF2AK3 EIF2AK4 EIF2B1 EIF2B2 EIF2B5 ELANE ELF4 ENPP1 ENPP7 EP300 EPGN EPM2A ERCC1 ERCC4 EREG EVL EXTL2 F10 F12 F2 F2R FADS1 FECH FGD1 FGD2 FGD5 FGD6 FLNA FNTB FOXO3 FOXO4 FOXP3 FTCD FURIN FUT8 GAD1 GADD45B GALNT7 GALR2 GALR3 GATAD2A GBA2 GBA3 GCK GDNF GEMIN2 GEMIN4 GHRH GHRL GHSR GIPR GLMN GLRA1 GLRX2 GML GMNN GOSR1 GPAA1 GPAT4 GPS2 GPX1 GRB10 GRIK4 GRK1 GRK4 GRM4 GRP GSK3B GTF2F1 GTF2F2 GUK1 HDAC1 HDAC7 HGS HIRIP3 HNRNPA2B1 HOOK3 HOXB1 HPRT1 HPS4 HS3ST5 HSPA2 HTR7 HUWE1 ICOSLG ID1 ID2 IDH1 IFNL1 IFNLR1 IGF1R IL10 IL11 IL12A IL12B IL17F IL18 IL20 IL22RA2 IL27 IL3 IL31RA IL4 INCENP INHA INHBA INHBB INO80 IP6K2 JAG2 JAK2 KAT5 KATNB1 KCNA3 KCNH1 KCNMB3 KCNMB4 KIF5A KPNA5 KPNB1 KRT4 LAMC1 LAT2 LATS1 LDLRAP1 LGALS7 LIMA1 LMAN2L LPL LYN M6PR MAP3K13 MAP3K5 MAP3K6 MAP3K7 MAPK8IP3 MAPRE1 MAPT MBL2 MBNL1 MCAT MDFI MED12 MED17 METTL1 MGAM MOCS2 MPST MPZL2 MSH2 MSH5 MT3 MTRF1 MTX2 MXI1 MYBPH MYL9 MYO16 MYO6 NAA15 NAP1L3 NBN NCAPH NCK2 NCOA4 NCSTN NEU3 NF1 NF2 NFE2L1 NFKBIE NHERF4 NHP2 NLGN1 NLRP2 NME1 NMUR1 NOD1 NOD2 NOTCH1 NOTCH4 NPM1 NR5A1 NRG1 NRP1 NT5M NTF4 NUAK2 NUDT4 OAZ1 OPA1 OPN4 OPRK1 ORC4 PABPC1 PABPC4 PAM PARD6B PCDHB13 PCSK9 PDCD4 PDE6B PDHB PDIA3 PDSS2 PEX14 PEX6 PF4 PFKM PGD PGLYRP2 PI4KA PITPNM1 PLCE1 PLG POLA1 POLR3C PRAF2 PRG3 PSEN1 PSENEN PTCH1 PTEN PTPRC RAB14 RAD21 RAD51 RHOB RIMS1 ROBO1 ROPN1B RSF1 RTN4 RTN4RL1 RTP3 RUNX1 S100A2 SCAP SCG2 SCN4B SDHAF3 SDHC SEC62 SELENOS SET SF3A3 SFTPD SIRT4 SLC16A6 SLC1A1 SLC22A16 SLC22A4 SLC2A2 SLC30A5 SLC7A5 SLIT2 SNAP29 SPAG6 SPHK1 SPRR2A SPRR2B SRGN SRSF1 SSB ST6GAL2 ST6GALNAC6 ST8SIA3 STMN1 STRADA STX5 SUPT4H1 SUPT7L SYCP3 TAOK2 TAS2R3 TESK2 TGFB2 TJP1 TLK1 TLR3 TLR4 TOMM22 TOPBP1 UAP1 UBE2D1 UPK1B USH1C
Column: pone.0123047.s004.xlsx-Table_S3_C5_BP_trt_5_-_trt_0-Unnamed_17
Caption: Romer Biological Process gene set analysis comparing 5 mg/kg morphine (trt5) to control (trt0).(XLSX)  Click here for additional data file

Genes (605): ABCB6 ABCG2 ACAT2 ACO1 ACOT2 ACOT4 ACVR2A ACVR2B ACVRL1 ADAM10 ADAM12 ADAM29 ADAMTS8 ADCYAP1 ADGRV1 ADIG ADM ADORA2A ADORA3 ADRA1D ADRA2A ADRA2C ADRB1 ADRM1 ADSS2 AFAP1L2 AGER AGRN AGT AHR AHSG AIF1 AIFM1 AIFM2 AIMP1 AKAP11 AKAP3 AKR1B1 AKR1C1 AKR1D1 AKT1 ALAS1 ALDH3A2 ALDH6A1 ALDH7A1 ALDOC ALG12 ALG5 ALS2 ALX1 AMFR AMPD3 AMPH AMT AMTN ANAPC10 ANAPC2 ANAPC5 ANG ANGPTL3 ANGPTL4 ANLN ANP32A ANXA1 ANXA4 ANXA5 AOC3 AP1G1 AP1M2 AP3D1 APBA1 APEX1 APLN APOA1 APOA2 APOA5 APOC3 APOE AQP1 AQP9 ARAP1 ARAP3 ARFGEF1 ARG1 ARHGDIB ARHGEF10L ARID4A ARID5A ARIH1 ARSL ASF1A ASL ASNS ASPRV1 ATF4 ATF7IP ATP2A1 ATP2B2 ATP2C1 ATP6AP1 ATP6AP2 ATP6V0B ATP6V1B1 ATP6V1E1 ATP7A ATP7B ATR ATXN3 AUH AURKAIP1 AVEN AVPR1B AVPR2 AZU1 B3GALNT1 B4GALNT1 B4GALNT2 B4GALT7 BAAT BACE2 BAG5 BAIAP2 BAIAP3 BARD1 BCAT1 BCKDK BCL10 BCL2 BCL2L1 BCL3 BCL6 BDH2 BDKRB2 BIRC5 BLVRA BLZF1 BMAL1 BMP10 BMP15 BMP4 BNIP3 BRCC3 BRSK2 BTG3 BTG4 C1GALT1 C5 C5AR1 CACNB4 CADM1 CALCA CAPN1 CAPN3 CARD10 CARD11 CARD9 CARM1 CARTPT CASP1 CASP14 CBLB CBLC CBY1 CCDC88A CCKAR CCL16 CCL3 CCNA2 CCND1 CCND3 CCNE2 CCNG1 CCR6 CD209 CD28 CD3D CD3E CD4 CD47 CD79A CD80 CD83 CDA CDC16 CDC23 CDC42 CDC42BPG CDC42EP4 CDC42EP5 CDC6 CDH13 CDKN2A CDKN2B CDKN2D CEBPG CELF1 CHEK2 CHGA CHRNA1 CHRNA7 CHST3 CHST9 CIDEA CLASP1 CLASP2 CLCF1 CLDN18 CLDN3 CLEC4M CLN5 CLN6 CLN8 CLOCK CLTCL1 CMPK1 CNTN4 COG7 COL4A3 COMMD7 COPG2 COX10 COX15 COX18 CPLX2 CPT1A CPT1B CREBBP CRIPTO CROCC CRTAM CSAG2 CSGALNACT1 CSGALNACT2 CSH2 CSRP3 CSTF1 CSTF2 CTNS CTPS1 CXCL8 CXCR4 CYCS CYFIP1 CYP7B1 DAP DAZ1 DCT DDX11 DDX39A DEFB118 DEK DFFA DFFB DGKD DGKE DIO2 DIS3 DNAJC1 DNMT1 DOCK1 DPM1 DPM3 DSCAML1 DUSP1 DUSP10 DUSP6 DUSP9 DVL3 DYNLRB1 DYRK1A DYRK2 DYRK3 DZIP3 E2F1 E2F3 EDA EDA2R EIF1 EIF2B1 EIF2B2 EIF2B3 EIF2B4 EIF2B5 EIF5A ELANE ELF1 ELN ENG ENPP1 ENPP7 ENSA ENTPD1 EP300 EPGN EPS15 ERC1 ERCC1 ERCC4 ERCC5 EREG ERN1 ETNK1 EVL F12 F13A1 F2R FAF1 FECH FEZ1 FGD2 FGD4 FGD6 FNTA FOS FOXO4 FOXP3 FSHB FURIN FYN G6PD GAA GAD2 GADD45G GAL3ST1 GALR3 GCA GCG GCLC GCNT1 GEMIN5 GHRH GHRL GLI1 GLMN GMPS GNA15 GNAI2 GNPDA1 GPAA1 GPX1 GRB2 GRIK2 GRIN2A GRK1 GRK5 GRM4 GRM6 GSK3B GSTM3 GTF2F2 GTF2I GTPBP4 GYG2 GYS2 HADHB HCRTR1 HDAC10 HDAC9 HELLS HIPK3 HMGA1 HPGD HPRT1 HS3ST6 HSD3B7 HSPB7 HUS1 ID2 ID3 IDH3B IDO1 IFI6 IFNAR1 IFNK IFNL1 IGF1R IL10 IL12A IL12B IL18 IL21 IL31RA IL4 IL7 IMPA1 INHA INHBA INHBB INS INSR IP6K3 IRAG2 ITGB2 KAT2A KAT5 KAT6A KCNA4 KCNIP2 KCNMB4 KEL KHDRBS1 KIF11 KIF3B KIF5B KLF4 KNTC1 KPNA6 KRT19 LALBA LARGE1 LAX1 LCK LIF LIMA1 LMO4 LYN LYST MALT1 MAP3K6 MAP3K9 MAPRE1 MAPT MED13 MED24 MID1IP1 MIF MSH3 MTNR1A MXI1 MYH10 MYL2 MYO7A MYO9B NAA16 NAGPA NAP1L4 NAPA NBN NCAPH NCK1 NDC80 NDUFA13 NDUFS1 NECTIN1 NF1 NF2 NFE2L1 NFKBIE NFKBIL1 NGLY1 NHEJ1 NHP2 NLRC3 NLRP3 NME2 NMU NMUR1 NMUR2 NOLC1 NPTN NQO1 NR0B1 NR2E3 NR5A1 NRBP1 NRCAM NRG1 NRP2 NSMAF NSUN2 NUP107 NUSAP1 OPRL1 ORC5 ORM1 P3H4 PACSIN3 PAH PARD6A PCDHB14 PCSK9 PDC PDSS1 PEG10 PEX16 PGD PGLS PGLYRP3 PI4KB PITPNM1 PML PMP22 PNLIPRP2 POLA1 POLD1 POLR3G POP1 POU6F2 PPARA PPARGC1A PPOX PPT1 PREX1 PRG3 PRKCI PROK2 PRSS2 PSAP PSEN1 PSEN2 PTCH1 PTH PTPRC PYCARD PYGB RAD1 RAD17 RAD50 RALBP1 RARRES2 RASA1 REN RHO RIPPLY1 ROBO2 RORB RSAD2 RTN4RL2 RTP3 RTP4 S100P SAA1 SAC3D1 SCAMP1 SCN5A SDHD SEC63 SERINC1 SET SFSWAP SFTPD SHROOM1 SIRT5 SLA2 SLBP SLC16A7 SLC1A2 SLC22A16 SLC22A4 SLC25A1 SLC2A3 SLC31A1 SLC34A1 SLC5A7 SLC7A8 SLIT2 SMAD2 SMARCA1 SMARCE1 SMC4 SOD1 SPHK1 SPINK5 SPRR2B SREBF1 SRSF10 ST8SIA1 ST8SIA2 ST8SIA5 STRADB STX5 SUN2 SUPT5H SUPT7L SYCP3 TAF3 TAOK2 TAOK3 TAPBP TARBP2 TAS2R4 TGFB1 TGFB3 THG1L THY1 TLK2 TLN1 TLR3 TLR7 TLR8 TMED10 TNF TNFSF12 TNP1 TOMM34 TYMP UBB UBE2V1 UGDH UPK2 USE1 USH1G VAPB XRCC4 ZBTB16
Column: pone.0123047.s004.xlsx-Table_S3_C5_BP_trt_5_-_trt_0-Unnamed_18
Caption: Romer Biological Process gene set analysis comparing 5 mg/kg morphine (trt5) to control (trt0).(XLSX)  Click here for additional data file

Paper: PMC4386824 (part 18 of 41)
